Paper: PMC8339009
Gene lists read by software from the paper's tables and supplementary files (Rummagene). Names were converted to human gene symbols, whatever the organism studied; row order is not kept.

Column: 41467_2021_24983_MOESM3_ESM.xlsx-Summary-Unnamed_0
Caption: SopD host cell binding partners in HEK 293 Flp-In T-REx cells. Using this approach, **1**  Supplementary Data 1
Genes (121): ABCF2, ACAA2, ADSS2, AP2M1, AP3S1, ASNS, ATP5F1D, ATXN10, BTAF1, CAND1, CCT2, CCT3, CCT5, CCT6A, CCT7, CCT8, CKAP5, CLTC, CTPS1, DCTN2, DDX19B, DDX39A, DDX39B, DDX3X, DOCK4, DYNC1H1, EIF2S2, EIF4A1, EIF4A3, EIF4G1, EIF4G2, ELMO2, ENO1, EPHX1, FARSA, FASN, FKBP4, GALK1, GFM1, GTF2B, HNRNPK, IARS1, IPO4, IPO9, JAK1, KIF11, KIF5B, LARS1, LRPPRC, LRRC47, MAP1B, MCM3, MCM5, MCM6, MCM7, MDN1, MOB2, MSH6, MTHFD1, MTHFD1L, MYCBP, MYO5B, NAMPT, NARS1, NCAPD2, NCAPG, NDUFA5, NMD3, NPEPPS, NSUN2, OAT, OTUD4, PCNA, PFKL, PFN1, PGM3, PLAA, PMM2, POLD1, PPP1CC, PRPF6, PSMA4, PSMC1, PSMC3, PSMC4, PSMD11, PSMD14, PSMD4, PSMD6, PSMD7, PTGES3, RAB10, RAB8A, RAD50, RANBP1, RBM10, RNH1, RPA1, RRP12, RTCB, SAE1, SCYL2, SF3B1, SF3B6, SHMT2, SKIC3, SNRNP200, SRP54, STK38L, TARS1, TCP1, TIMM44, TNPO3, TRMT1, U2SURP, UBA2, UBE2M, UCK2, USP14, VPS26A, VPS35

Column: 41467_2021_24983_MOESM3_ESM.xlsx-Raw_data-Unnamed_2
Caption: SopD host cell binding partners in HEK 293 Flp-In T-REx cells. Using this approach, **1**  Supplementary Data 1
Genes (2213): AAAS, AAMP, AAR2, AARS1, AARS2, ABCA12, ABCA2, ABCA3, ABCB10, ABCB7, ABCC1, ABCC8, ABCC9, ABCD3, ABCE1, ABCF1, ABCF2, ABL1, ACAA1, ACAA2, ACACA, ACACB, ACAD9, ACAT1, ACAT2, ACBD3, ACLY, ACOT1, ACOT2, ACOT7, ACP1, ACP2, ACSL1, ACSL3, ACSL4, ACTG1, ACTL6A, ACTR10, ACTR1A, ACTR2, ACTR3, ACTR5, ADAM23, ADAMTSL1, ADAR, ADD1, ADGRL2, ADGRV1, ADH5, ADPGK, ADSL, ADSS2, AFF2, AFG3L2, AGAP4, AGBL2, AGK, AGL, AGPS, AHCY, AHCYL1, AHCYL2, AHNAK, AHNAK2, AIFM1, AIMP1, AIMP2, AK9, AKAP9, AKT2, AKT3, ALB, ALDH16A1, ALDH18A1, ALDH1B1, ALDH3A2, ALDH7A1, ALDH9A1, ALDOA, ALG1, ALG5, ALMS1, ALYREF, AMD1, AMPD2, ANAPC1, ANAPC2, ANAPC5, ANAPC7, ANK2, ANK3, ANKFY1, ANKHD1-EIF4EBP3, ANKLE2, ANKMY2, ANKRD12, ANKRD13C, ANKRD17, ANKRD18A, ANKRD28, ANKRD35, ANO5, ANP32E, ANXA11, ANXA4, AP1B1, AP1G1, AP1M1, AP1S1, AP2A1, AP2A2, AP2B1, AP2M1, AP2S1, AP3B1, AP3D1, AP3M1, AP3S1, API5, APLP2, APMAP, APOO, APP, APRT, AQR, ARAF, ARCN1, ARF1, ARF4, ARF5, ARF6, ARFGEF1, ARFGEF2, ARHGAP21, ARHGAP23, ARHGAP39, ARHGAP42, ARHGEF1, ARHGEF2, ARIH1, ARIH2, ARL1, ARL2, ARL6IP5, ARL8A, ARL8B, ARMC5, ARMC6, ARPC3, ARPC4, ASB6, ASCC3, ASH1L, ASNS, ASPH, ASPSCR1, ASXL1, ATAD1, ATAD3A, ATAD3C, ATG12, ATG2B, ATG4B, ATG7, ATL2, ATM, ATP12A, ATP13A1, ATP13A4, ATP1A1, ATP1A4, ATP1B1, ATP1B3, ATP2A2, ATP2B1, ATP2B4, ATP4A, ATP5F1A, ATP5F1B, ATP5F1C, ATP5F1D, ATP5ME, ATP5MF-PTCD1, ATP5MG, ATP5MK, ATP5PB, ATP5PD, ATP5PF, ATP5PO, ATP6AP1, ATP6AP2, ATP6V0A1, ATP6V1A, ATP6V1H, ATP8B3, ATR, ATXN10, ATXN2L, ATXN7, ATXN7L3B, AUP1, B4GALNT4, BAG2, BAG6, BAHCC1, BAX, BCAP31, BCAS3, BCKDK, BCL3, BCLAF1, BCR, BCS1L, BEND3, BEST1, BIRC6, BLTP1, BLVRA, BMP5, BMS1, BNIP1, BPHL, BPIFA3, BPNT2, BRCA2, BRD10, BRIP1, BSG, BSN, BTAF1, BTF3, BTN3A1, BUB3, BYSL, BZW1, BZW2, C16orf86, C1QBP, C1R, C2CD5, C5orf15, C6orf120, C8A, CACHD1, CACNA1C, CAD, CADM1, CALM2, CALU, CAMK1, CAMK2D, CAMSAP3, CAND1, CANX, CAPN1, CAPN2, CAPZA1, CAPZA2, CARM1, CARS2, CASP8, CBR1, CCAR1, CCAR2, CCDC13, CCDC144A, CCDC171, CCDC177, CCDC22, CCDC47, CCDC51, CCDC62, CCDC88C, CCT2, CCT3, CCT4, CCT5, CCT6A, CCT7, CCT8, CCZ1B, CD2BP2, CD320, CDC123, CDC16, CDC20, CDC23, CDC25C, CDC37, CDC42, CDC5L, CDC73, CDH2, CDH9, CDIPT, CDK1, CDK3, CDK5, CDK9, CDY1, CELF1, CELSR3, CENPM, CEP295, CEP85L, CEPT1, CERKL, CERS2, CFAP418, CFL1, CGN, CHAMP1, CHD2, CHD4, CHD6, CHD8, CHEK1, CHERP, CIAO2B, CIAPIN1, CKAP4, CKAP5, CKB, CLASP2, CLIC1, CLIC3, CLIC4, CLINT1, CLN6, CLPTM1L, CLPX, CLTC, CLTCL1, CLU, CMAS, CMBL, CMYA5, CNDP2, CNN2, CNN3, CNNM1, CNNM3, CNOT1, CNOT7, CNOT8, CNP, CNTLN, CNTNAP2, CNTRL, COA3, COL18A1, COL27A1, COL2A1, COL3A1, COL4A1, COL4A3, COL5A3, COL7A1, COMT, COPA, COPB1, COPB2, COPE, COPG1, COPG2, COPS2, COPS3, COPS4, COPZ1, COQ8A, COQ8B, CORO1B, CORO1C, CORO7, CORO7-PAM16, COX4I1, COX5A, COX7A2, CPAMD8, CPD, CPLANE1, CPNE1, CPNE3, CPS1, CPSF1, CPSF2, CPSF3, CPSF4, CPT1A, CPT1C, CPT2, CPVL, CRBN, CRIM1, CSDE1, CSE1L, CSK, CSN2, CSRP2, CSTB, CSTF1, CSTF2T, CTBP1, CTBP2, CTNNA1, CTNNB1, CTNNBL1, CTNND1, CTPS1, CTPS2, CTR9, CUL1, CUL2, CUL3, CUL4A, CUL4B, CUL5, CUL7, CWF19L1, CYB5A, CYB5B, CYB5R3, CYC1, CYFIP1, CYFIP2, CYP51A1, DAAM2, DAD1, DAP3, DARS1, DARS2, DAZAP1, DBT, DCAF1, DCAF11, DCAF7, DCAF8, DCPH1, DCTN1, DCTN2, DCTN4, DCUN1D5, DDB1, DDI2, DDOST, DDR2, DDRGK1, DDX1, DDX17, DDX18, DDX19B, DDX20, DDX21, DDX23, DDX39A, DDX39B, DDX3X, DDX3Y, DDX46, DDX47, DDX49, DDX5, DDX50, DDX55, DDX6, DEK, DENND4A, DENND4C, DEPDC1B, DERA, DGKI, DHCR24, DHCR7, DHRS7, DHRS7B, DHX15, DHX16, DHX29, DHX30, DHX32, DHX36, DHX38, DHX40, DHX9, DIABLO, DIAPH1, DIAPH3, DIMT1, DIPK2A, DIS3, DLD, DMD, DMXL2, DNA2, DNAAF5, DNAH1, DNAH10, DNAH11, DNAH17, DNAH2, DNAH6, DNAH7, DNAH9, DNAJA1, DNAJA2, DNAJA3, DNAJA4, DNAJB12, DNAJB6, DNAJC1, DNAJC13, DNAJC3, DNAJC7, DNASE1, DNHD1, DNM2, DNM3, DNMT1, DNMT3B, DOCK3, DOCK4, DOCK7, DOP1B, DPH5, DPM1, DPYSL2, DPYSL3, DRG1, DRG2, DSC3, DSG2, DSP, DST, DSTN, DTNB, DTX4, DUS3L, DYNC1H1, DYNC1I2, DYNC1LI1, DYNC1LI2, DYNC2H1, E2F7, EARS2, EBNA1BP2, EBP, ECHDC1, ECHS1, ECPAS, EDC3, EDC4, EDEM1, EEF1A1, EEF1B2, EEF1D, EEF1G, EEF2, EFHD2, EFTUD2, EGFR, EGLN1, EHBP1L1, EHD4, EHMT2, EIF1AD, EIF1AY, EIF2A, EIF2AK2, EIF2B1, EIF2B4, EIF2B5, EIF2D, EIF2S1, EIF2S2, EIF2S3, EIF3A, EIF3B, EIF3C, EIF3CL, EIF3D, EIF3E, EIF3F, EIF3G, EIF3H, EIF3I, EIF3K, EIF3L, EIF3M, EIF4A1, EIF4A3, EIF4B, EIF4E, EIF4G1, EIF4G2, EIF4G3, EIF5A, EIF5A2, EIF5AL1, EIF5B, EIF6, ELAC2, ELAVL1, ELK3, ELMO2, ELOC, ELP1, ELP3, EMC1, EMC2, EMD, EMILIN2, EML4, ENO1, ENO2, ENPP4, EPB41, EPB41L2, EPB41L3, EPCAM, EPHA2, EPHA7, EPHB2, EPHX1, EPPK1, EPRS1, EPX, ERAL1, ERGIC1, ERGIC2, ERH, ERI3, ESD, ESPL1, ESYT1, ESYT2, ETFA, ETFB, ETNK1, EVPL, EWSR1, EXOC4, EXOC8, EXOSC10, EXOSC3, EXOSC6, EXOSC8, EXPH5, EZH2, FABP5, FADS2, FAF2, FAHD1, FAM120A, FAM162A, FAM234B, FAM241A, FAM3C, FANCD2, FANCI, FAR1, FARSA, FARSB, FASN, FASTKD2, FASTKD5, FAT3, FBL, FBN1, FBN2, FBXO22, FBXO3, FDFT1, FDPS, FDXR, FECH, FEN1, FHL1, FHOD1, FIP1L1, FIS1, FKBP11, FKBP14, FKBP15, FKBP4, FKBP5, FKBP8, FLNA, FLRT3, FOXO6, FRMD4A, FRMPD1, FSCN1, FSIP2, FUBP1, FUBP3, FUS, FXR2, G3BP1, GALK1, GAN, GANAB, GAPDH, GAPVD1, GART, GAS6, GATD3, GBA1, GBF1, GBP7, GCA, GCN1, GEMIN4, GEMIN5, GFM1, GFPT1, GGT7, GK, GLB1L, GLG1, GLI3, GLMN, GLRX3, GLS, GLT8D1, GLUD1, GLUD2, GMPPA, GMPPB, GMPS, GNA11, GNAI2, GNAI3, GNAS, GNB1, GNB4, GNE, GNL3, GNPAT, GOLGA1, GOLGA5, GOLPH3, GON4L, GPD2, GPI, GPR6, GPRC5C, GPS1, GPX4, GRAMD4, GRHPR, GRID2IP, GRM5, GRSF1, GRWD1, GSPT1, GSR, GSTK1, GSTM3, GSTO1, GTF2B, GTF2I, GTF3C1, GTF3C4, GTF3C5, GTPBP1, GTPBP3, GTPBP4, GUCY1B1, GUF1, GYS1, H1-10, H1-2, H1-3, H1-4, H2AC19, H2AC21, H2AC8, H2AZ2, H2BC3, H2BC5, H3C7, H4C11, HACD3, HACL2, HADHA, HADHB, HASPIN, HAT1, HAX1, HBS1L, HCFC1, HCN3, HDAC1, HDAC2, HDDC2, HDHD5, HDX, HEATR1, HEATR3, HECTD1, HELLS, HELZ2, HERC2, HIBADH, HIBCH, HID1, HIRA, HIVEP1, HIVEP2, HK1, HK2, HLA-A, HLA-B, HLA-C, HM13, HMCN1, HMCN2, HMGB1, HMGB2, HMOX2, HNRNPA0, HNRNPA1, HNRNPA2B1, HNRNPA3, HNRNPAB, HNRNPC, HNRNPD, HNRNPDL, HNRNPF, HNRNPH1, HNRNPH2, HNRNPK, HNRNPL, HNRNPLL, HNRNPM, HNRNPR, HNRNPU, HNRNPUL1, HOMER1, HOMER2, HOXA1, HPRT1, HPS6, HPSE2, HRNR, HSD17B10, HSD17B12, HSD17B4, HSDL1, HSP90AA1, HSP90AB1, HSP90B1, HSPA12B, HSPA14, HSPA1B, HSPA1L, HSPA4, HSPA5, HSPA8, HSPA9, HSPBP1, HSPD1, HSPH1, HTATIP2, HTATSF1, HTR3D, HTT, HUWE1, HYDIN, IARS1, IARS2, ICAM1, IDH1, IDH2, IDH3A, IDH3B, IDH3G, IDI1, IER3IP1, IFT172, IFT25, IFT56, IGBP1, IGF2BP1, IGF2R, IGFBP4, IK, IL12RB1, ILF2, ILF3, ILKAP, IMPA1, IMPDH2, INF2, INPPL1, INSRR, INTS13, INTS2, INTS3, INTS4, IP6K3, IPO11, IPO4, IPO5, IPO7, IPO8, IPO9, IQGAP1, IQGAP2, IRAK1, IRS1, IRS4, ISYNA1, ITFG1, ITGA2, ITGAV, ITGB1, ITLN2, ITM2B, ITPA, IVNS1ABP, JAK1, JARID2, JUP, KARS1, KBTBD11, KCMF1, KCNG4, KCTD5, KCTD9, KDM1A, KDM2A, KHDRBS2, KHSRP, KIAA0408, KIAA0753, KIAA1210, KIAA1217, KIF11, KIF1A, KIF2A, KIF4A, KIF5B, KIFBP, KIR3DL2, KLC1, KLC2, KNTC1, KPNA1, KPNA2, KPNA3, KPNA4, KPNA6, KPNB1, KRAS, KREMEN2, KRT1, KRT10, KRT14, KRT16, KRT18, KRT19, KRT2, KRT5, KRT6B, KRT6C, KRT8, KRT9, KTN1, L1TD1, L2HGDH, LACTBL1, LAMA3, LAMA5, LAMB4, LAMP1, LAMP2, LANCL1, LAP3, LARGE1, LARP1, LARP4, LARP4B, LARS1, LAS1L, LBR, LCLAT1, LCMT1, LCOR, LDHA, LDHB, LDLR, LEKR1, LEMD3, LETM1, LGALS3BP, LIG1, LIG3, LIMK2, LINGO3, LMAN1, LMAN2, LMF2, LMNA, LMNB1, LMNB2, LNPEP, LONP1, LONRF2, LPCAT1, LPCAT3, LPGAT1, LRBA, LRP1, LRP2, LRPPRC, LRRC40, LRRC41, LRRC45, LRRC47, LRRC58, LRRC59, LRRC8A, LRRK2, LRTM3, LSR, LTA4H, LTBP1, LTN1, LTV1, LUC7L, LUC7L2, LUC7L3, LYAR, LYPLA1, LZTS2, MACROH2A1, MAD2L1, MAD2L2, MAGED2, MALT1, MAML2, MAN2B2, MAP1B, MAP1LC3B, MAP1S, MAPRE2, MARCKS, MARF1, MAT2A, MATR3, MAVS, MBTPS1, MCAT, MCCC1, MCM3, MCM4, MCM5, MCM6, MCM7, MCTS1, MDC1, MDGA1, MDH2, MDN1, MED12L, MED16, MED20, MED23, MED24, MEMO1, MET, METTL17, METTL3, MGA, MICOS13, MIEF1, MIPOL1, MIS18A, MKI67, MKNK2, MKRN2, MLEC, MLH3, MLLT11, MMS19, MOB2, MOCS3, MOGS, MON2, MOS, MOSPD2, MPDZ, MPI, MPZL1, MRE11, MRI1, MRPL12, MRPL39, MRPL45, MRPL52, MRPS27, MRTO4, MSH2, MSH3, MSH5, MSH6, MSI2, MT-CO2, MTA1, MTA2, MTARC1, MTDH, MTHFD1, MTHFD1L, MTMR2, MTOR, MTREX, MTX1, MUSK, MYBBP1A, MYCBP, MYCBP2, MYH10, MYH14, MYH9, MYL12B, MYL6, MYL6B, MYNN, MYO15A, MYO1B, MYO1C, MYO1D, MYO3A, MYO3B, MYO5B, MYO6, MYO7A, MYO7B, MYORG, MYT1L, NAA15, NAA50, NACA, NAMPT, NANS, NAP1L1, NAPA, NAPG, NARS1, NARS2, NASP, NBAS, NBEA, NBN, NCAPD2, NCAPG, NCAPG2, NCAPH, NCBP1, NCBP2, NCDN, NCKAP1, NCLN, NCSTN, NDC1, NDRG1, NDRG3, NDUFA10, NDUFA12, NDUFA13, NDUFA5, NDUFA8, NDUFA9, NDUFAF2, NDUFAF3, NDUFAF4, NDUFB10, NDUFB11, NDUFC1, NDUFS1, NDUFS2, NDUFS3, NDUFS7, NDUFS8, NDUFV1, NDUFV2, NECTIN1, NEK9, NELFB, NEUROG1, NFAT5, NFX1, NIPSNAP1, NKRF, NLGN4Y, NMD3, NME1, NME1-NME2, NME2, NME3, NMT1, NNT, NOC2L, NOC4L, NOL6, NOMO2, NONO, NOP14, NOP2, NOP56, NOP58, NOS1, NOSIP, NOTCH2, NOX1, NPC1, NPEPPS, NPHP1, NPLOC4, NPM1, NPTN, NR1H2, NR2C2, NRAP, NRAS, NSDHL, NSF, NSUN2, NSUN6, NT5C3A, NT5DC1, NT5DC2, NTPCR, NUBP1, NUBP2, NUCLEOLIN, NUDC, NUDT21, NUMA1, NUP107, NUP133, NUP153, NUP155, NUP160, NUP188, NUP205, NUP210, NUP37, NUP85, NUP93, NUP98, NVL, NXF1, NXPH2, OAT, OBI1, OBSCN, OCIAD1, OCLN, OCRL, ODR4, OGA, OGT, OPA1, ORC3, ORC4, ORC5, OSBPL8, OSGEP, OTOF, OTUB1, OTUD4, OTULIN, OTULINL, OXA1L, OXCT1, OXSR1, P3H1, P4HB, PA2G4, PABPC1, PABPC3, PABPC4, PAF1, PAFAH1B1, PAICS, PALD1, PANK4, PANX2, PAPOLA, PAPOLG, PARP1, PARP14, PATJ, PBRM1, PC, PCBP1, PCBP2, PCCB, PCDH15, PCDHA4, PCDHB12, PCF11, PCID2, PCK2, PCM1, PCMT1, PCNA, PCYOX1, PCYOX1L, PDCD2, PDCD6, PDCD6IP, PDE12, PDHA1, PDHB, PDIA6, PDLIM5, PDLIM7, PDPK1, PDS5A, PDS5B, PDXDC1, PDXP, PDZD8, PEG10, PELO, PELP1, PES1, PEX5, PFAS, PFKFB3, PFKL, PFKM, PFKP, PFN1, PFN2, PGAM5, PGD, PGK1, PGLS, PGM1, PGM2, PGM2L1, PGM3, PGP, PGRMC1, PGRMC2, PHB1, PHB2, PHF6, PHGDH, PHKA1, PHKB, PHLPP2, PI4KA, PI4KB, PIEZO2, PIGK, PIGX, PIK3R4, PIP5K1A, PITPNA, PITPNB, PITRM1, PKDCC, PKM, PKN1, PKN2, PKP4, PLAA, PLCB4, PLD3, PLEKHA7, PLK1, PMM2, PMPCB, PMS2, PMVK, POLA1, POLA2, POLD1, POLD3, POLE, POLR1A, POLR1B, POLR1C, POLR2A, POLR2B, POLR2C, POLR2E, POLR2I, POLR2L, POLR3A, POLR3E, POMK, PON2, POR, POTEJ, PPA1, PPFIA3, PPFIBP2, PPIA, PPIB, PPIH, PPIL4, PPL, PPM1A, PPM1B, PPM1G, PPP1CA, PPP1CB, PPP1CC, PPP1R16A, PPP1R8, PPP2CA, PPP2R1A, PPP2R2A, PPP2R5A, PPP2R5D, PPP3CA, PPP3CB, PPP4C, PPP4R1, PPP4R3A, PPP6R3, PRDX1, PRDX2, PRDX4, PRDX6, PREB, PRIM2, PRKACA, PRKAR1A, PRKAR1B, PRKCA, PRKDC, PRKN, PRMT1, PRMT3, PRMT5, PRMT7, PRORP, PRPF19, PRPF31, PRPF38A, PRPF4, PRPF6, PRPF8, PRPS1, PRPS2, PRPSAP1, PRPSAP2, PRR14L, PRSS1, PRUNE2, PRXL2B, PSEN1, PSMA4, PSMA6, PSMA8, PSMB1, PSMB2, PSMC1, PSMC2, PSMC3, PSMC4, PSMC5, PSMC6, PSMD1, PSMD11, PSMD12, PSMD13, PSMD14, PSMD2, PSMD3, PSMD4, PSMD6, PSMD7, PSMD8, PSME2, PSME3, PSME4, PSMG1, PSPC1, PTBP1, PTGES2, PTGES3, PTGR2, PTPN1, PTPN13, PTPN9, PTPRQ, PTPRS, PTPRT, PTRH2, PTS, PUF60, PUM1, PUS1, PWP2, PYCR1, PYCR2, PYCR3, PYGB, QNG1, QPCT, QPCTL, RAB10, RAB11A, RAB11B, RAB12, RAB13, RAB14, RAB18, RAB1A, RAB1B, RAB21, RAB2A, RAB31, RAB34, RAB3B, RAB3GAP1, RAB3GAP2, RAB3IP, RAB5A, RAB5B, RAB5C, RAB6A, RAB7A, RAB8A, RAB9A, RAB9B, RACK1, RAD50, RAD51AP2, RAE1, RAF1, RALA, RALGAPA1, RAN, RANBP1, RANBP2, RANBP6, RANGAP1, RAP1A, RAP1B, RARS1, RASA1, RASGRP1, RB1, RB1CC1, RBBP4, RBBP5, RBBP7, RBFOX2, RBM10, RBM14, RBM17, RBM39, RBM4, RBM4B, RBMX, RBMXL2, RC3H1, RCC1, RCC2, RCL1, RCN1, RCN2, RDH11, RECQL, REEP4, RELA, RELCH, RELL2, RFC2, RFC4, RFC5, RGPD3, RGS22, RHEB, RHOA, RHOG, RHOT1, RHOT2, RIC8A, RIF1, RIOK1, RNASEH2A, RNF168, RNF169, RNF40, RNGTT, RNH1, RO60, ROPN1L, RPA1, RPA4, RPL10, RPL10A, RPL11, RPL12, RPL13, RPL13A, RPL14, RPL15, RPL17, RPL18, RPL18A, RPL19, RPL21, RPL22, RPL23, RPL23A, RPL24, RPL26, RPL27, RPL27A, RPL28, RPL3, RPL30, RPL31, RPL32, RPL34, RPL35, RPL35A, RPL36, RPL38, RPL4, RPL6, RPL7, RPL7A, RPL8, RPL9, RPLP0, RPLP1, RPLP2, RPN1, RPN2, RPP30, RPS10, RPS10-NUDT3, RPS11, RPS12, RPS13, RPS14, RPS15, RPS15A, RPS16, RPS17, RPS18, RPS19, RPS2, RPS20, RPS23, RPS24, RPS25, RPS26, RPS27, RPS27A, RPS27L, RPS3, RPS3A, RPS4X, RPS5, RPS6, RPS7, RPS8, RPS9, RPSA, RPTOR, RRAGA, RRAGB, RRAGD, RREB1, RRM1, RRP12, RRP1B, RSL1D1, RSPH10B2, RTCA, RTCB, RTF2, RTL8A, RTL8C, RTN4, RTRAF, RUSC1, RUVBL1, RUVBL2, RYR1, RYR2, RYR3, SACM1L, SACS, SAE1, SALL2, SAMHD1, SAR1A, SAR1B, SART3, SBDS, SCAF4, SCAMP1, SCAMP2, SCAMP3, SCAPER, SCARB1, SCARB2, SCD, SCFD1, SCML2, SCN1A, SCN3A, SCN9A, SCNN1B, SCO2, SCRIB, SCYL2, SDF4, SDHA, SDHB, SEC11A, SEC13, SEC14L3, SEC16A, SEC22B, SEC23A, SEC23B, SEC23IP, SEC24C, SEC31A, SEC61A1, SEC61B, SEC63, SEH1L, SEL1L, SEMA5A, SENP7, SEPTIN14, SEPTIN9, SERBP1, SERPINB6, SERPINH1, SETD2, SF3B1, SF3B2, SF3B3, SF3B6, SFPQ, SFXN1, SGPL1, SH3GLB1, SH3PXD2A, SHANK1, SHMT2, SIGIRR, SIGLEC7, SKA1, SKA3, SKIC2, SKIC3, SKIC8, SKOR1, SKP1, SKP2, SLC12A2, SLC16A1, SLC1A3, SLC1A5, SLC24A1, SLC25A1, SLC25A10, SLC25A11, SLC25A12, SLC25A13, SLC25A17, SLC25A22, SLC25A24, SLC25A3, SLC25A4, SLC25A5, SLC25A6, SLC27A2, SLC27A4, SLC2A1, SLC38A1, SLC38A12, SLC39A14, SLC3A2, SLC46A1, SLC4A10, SLC6A15, SLC7A1, SLCO1B1, SLFN11, SLFN5, SLIT2, SLK, SMAP1, SMARCA4, SMARCA5, SMC1A, SMC2, SMC3, SMC4, SMCHD1, SMG1, SMN2, SMOX, SMPD4, SMS, SMU1, SNAP47, SND1, SNRNP200, SNRPA1, SNRPD1, SNRPD2, SNRPD3, SNRPE, SNRPN, SNX27, SORCS1, SORD, SPAG17, SPART, SPATA31C1, SPEG, SPIN1, SPIN2A, SPINT2, SPIRE2, SPNS1, SPTA1, SPTB, SPTBN1, SPTLC1, SPTLC2, SQSTM1, SRC, SRM, SRP14, SRP54, SRP68, SRP72, SRP9, SRPK1, SRPK2, SRPRA, SRPRB, SRRM1, SRRT, SRSF1, SRSF10, SRSF2, SRSF3, SRSF4, SRSF5, SRSF6, SRSF7, SSR1, SSR4, SSRP1, STAG2, STAT1, STAT3, STAT5B, STAU1, STIP1, STK10, STK26, STK36, STK38, STK38L, STOML2, STRIP2, STT3A, STUB1, STX12, STX18, STX7, STXBP2, STXBP3, SUB1, SUCLA2, SUCLG2, SUGT1, SUPT16H, SUPV3L1, SURF4, SYCP1, SYNCRIP, SYNE1, SYNE2, SYNGR2, SYT17, TAB1, TACC3, TACO1, TAF1L, TAF4, TAF9, TAF9B, TAGLN2, TARBP1, TARDBP, TARS1, TARS2, TASOR, TBC1D13, TBC1D15, TBC1D9, TBC1D9B, TBCB, TBCD, TBCE, TBK1, TBL2, TBL3, TBR1, TBX21, TCAF1, TCHHL1, TCOF1, TCP1, TDRD6, TECR, TELO2, TENM1, TENM4, TES, TEX10, TEX264, TFAM, TFIP11, TFRC, TGIF2, TGM1, THADA, THAP9, THEM6, THNSL1, THOC1, THOC2, THOC3, THOC5, THOC6, THRAP3, THUMPD3, TIAL1, TIE1, TIMM13, TIMM23, TIMM29, TIMM44, TIMM50, TK1, TLE2, TLE3, TLN1, TLN2, TM9SF1, TM9SF2, TM9SF3, TMED10, TMED2, TMED5, TMED9, TMEM131L, TMEM132E, TMEM165, TMEM167A, TMEM263, TMEM33, TMEM43, TMEM65, TMEM70, TMEM9, TMEM97, TMPO, TMX1, TMX3, TNKS, TNPO1, TNPO2, TNPO3, TNR, TNRC6B, TOMM20, TOMM22, TOMM34, TOMM70, TOP1, TOP2A, TOP2B, TOP3A, TOR1AIP1, TOR1AIP2, TP53, TP53I13, TPI1, TPM3, TPM4, TPP1, TPP2, TRAP1, TRIL, TRIM21, TRIM24, TRIM25, TRIM28, TRIM33, TRIM37, TRIM4, TRIM65, TRIM68, TRIM9, TRIP12, TRIP13, TRIP6, TRMT1, TRMT10C, TRMT1L, TRMT2A, TRPM6, TRRAP, TRUB1, TSFM, TSNAX, TSPOAP1, TSR1, TTC16, TTC19, TTC27, TTC34, TTC38, TTK, TTLL12, TTN, TTYH3, TUBA1A, TUBA1B, TUBA1C, TUBA4A, TUBB, TUBB2A, TUBB2B, TUBB3, TUBB4A, TUBB4B, TUBB6, TUBG1, TUBGCP2, TUBGCP3, TUBGCP4, TUFM, TULP4, TUT4, TUT7, TXLNB, TXN, TXNDC12, TXNDC17, TXNDC9, TXNL1, TXNRD1, TYSND1, TYW1, U2AF1, U2AF2, U2SURP, UAP1L1, UBA1, UBA2, UBAP2L, UBB, UBE2E2, UBE2E3, UBE2J1, UBE2M, UBE2O, UBE2Z, UBE3A, UBE3B, UBE3C, UBE4B, UBL4A, UBR2, UBR4, UBR5, UCHL5, UCK2, UFL1, UFSP2, UGDH, UMODL1, UMPS, UNC45A, UQCC3, UQCR10, UQCRC1, UQCRC2, UQCRFS1, URB2, UROD, USH2A, USO1, USP10, USP11, USP14, USP15, USP2, USP22, USP24, USP39, USP47, USP48, USP5, USP9X, USP9Y, UTP20, VAMP3, VAMP7, VANGL1, VAPA, VAPB, VARS1, VAT1, VAV3, VCP, VDAC1, VDAC2, VDAC3, VIM, VIRMA, VIT, VPS13A, VPS13C, VPS13D, VPS26A, VPS35, VPS45, VPS4A, VPS50, VPS53, VTA1, VWA8, VWF, WARS1, WDHD1, WDR1, WDR11, WDR18, WDR3, WDR36, WDR41, WDR45, WDR6, WDR70, WDR72, WDR75, WDR77, WDR81, WDR82, WIPF1, WWP2, XIRP1, XK, XPO1, XPO5, XPO7, XPOT, XPR1, XRCC3, XRCC5, XRCC6, XRN2, YBEY, YBX1, YES1, YME1L1, YTHDF2, YWHAE, YWHAH, YWHAQ, YY1, ZC3H11A, ZC3H15, ZC3H3, ZC3H4, ZC3HAV1, ZFHX2, ZFP62, ZFYVE16, ZNF185, ZNF318, ZNF385A, ZNF597, ZNF630, ZNF711, ZNF773, ZNG1E, ZNRF3, ZP2, ZRANB2, ZSWIM4, ZW10, ZWILCH, ZZEF1
